Paper: PMC9762414
Gene lists read by software from the paper's tables and supplementary files (Rummagene). Names were converted to human gene symbols, whatever the organism studied; row order is not kept.

Column: rmhp-15-2371.pdf-4-Historical_Cases
Genes (7): C2 C3 C4A C5 C6 C7 C9
